Paper: PMC11179424
Gene lists read by software from the paper's tables and supplementary files (Rummagene). Names were converted to human gene symbols, whatever the organism studied; row order is not kept.

Column: mmc1.pdf-1-Target; mmc2.pdf-13-Target
Genes (8): PMS1, LIG1, MSH3, PMS2, MSH2, MLH1, MLH3, MSH6

Column: mmc1.pdf-3-Target; mmc2.pdf-15-Target
Genes (11): MSH6, MSH3, MLH3, MSH2, EIF4A2, LIG1, PMS2, UBC, ATP5F1B, PMS1, MLH1

Column: mmc1.pdf-5-Primary; mmc2.pdf-17-Primary
Genes (24): LIG4, LIN28A, MLH3, BCL11B, TUBB3, POU5F1, LIG1, PMS2, MSH3, TUB, RBFOX3, GAPDH, MLH1, ACTB, EXO1, MAP2, MSH2, FAN1, NANOG, PCNA, NEFL, PMS1, PPP1R1B, MSH6
